Paper: PMC11373817
Source: Rummagene, which extracts columns of genes from supplementary tables. Genes are given as human symbols even where the study used another organism, and not in the table's order.

Column: pone.0293431.s006.docx-1-State
Genes (16): WHRN, COX5A, ERMAP, CASP4, MTR, AQP1, KY, CD44, AR, FLT3LG, ELANE, BSG, MITF, NDP, ID1, UBN1

Column: pone.0293431.s006.docx-6-State
Genes (6): AR, NDP, CD44, MTR, KY, COX5A

Column: pone.0293431.s006.docx-7-State
Genes (5): BSG, KY, COX5A, CD44, AR
